Paper: PMC11937391
Source: Rummagene, which extracts columns of genes from supplementary tables. Genes are given as human symbols even where the study used another organism, and not in the table's order.

Column: 42003_2025_7961_MOESM3_ESM.csv--gene
Genes (595): LDB2, GAS2, RFC3, HERC1, ALCAM, BAAT, FTCD, CACNA1C, ALDH1A1, FGFR2, IRF8, CYP2C19, MT-ND3, A2M, OIT3, HHIP, ABCB1, EPB41L2, ACSM2A, SVEP1, SLFN12L, PLEKHG1, HELLS, MGAT4C, RNF144B, MMP1, COL5A2, KLRD1, IRAK3, SLC1A3, CADM1, MRC1, APOC3, PPARGC1A, GRK3, AFF3, ITGA4, CDH1, ARHGAP26, SLC22A3, FMO5, PAMR1, CNTN4, PREX2, LYPD6B, ELF3, PSAP, CEP128, ATAD5, LRRK2, KIF11, CTSL, FCHO2, SEMA5A, CXCL8, LAMC1, PDE3A, ABCB4, CFTR, GNG7, GRB10, STIL, ADAMTS17, CALCRL, GMDS, MS4A7, BRWD1, APOC1, CTSB, ASPM, S100A6, MT-ND4, MT-CO2, CPVL, EZH2, DCDC2, TESC, APBA1, TRPS1, EMP1, ZNF462, STK17B, TANC1, CIITA, ASGR1, LAMB1, GPC5, FILIP1, UBE2R2, RUNX3, COL6A3, SRGN, NPL, TC2N, RALYL, C4BPA, SMAD6, POLA1, FGFR1, APOLD1, ARHGEF26, IKZF3, MSR1, CENPP, FLT1, IGFBP7, STAT4, ACSM2B, MT-ND2, CYB5A, NLGN1, WWTR1, ROBO2, FGA, SLC39A14, NXN, PDE10A, ADGRG6, RASEF, PID1, KANK1, SDS, PDE1A, ELL2, SLC9A9, DNASE1L3, GPM6A, CDK17, COL3A1, ONECUT2, SH3RF3, MMS22L, PYHIN1, KCNH8, CDK5RAP2, PMEPA1, ANO3, SMOC1, GPHN, CCSER1, CDH19, FTL, GAS7, ITGA9, ATM, ITGB8, ADH1B, KRT7, SOX5, AKR1C2, RBMS3, FMO3, MERTK, MT-CO3, STAB1, IKZF1, WNK1, PIK3R5, NCAPG2, HLA-DRA, ADAMTS12, LBP, DSCAML1, FYB1, SLC8A1, CRP, BMP6, DOCK8, MEF2C, TCF4, PRIM2, PCK1, ARHGAP10, PTPRE, PSD3, MST1, XAF1, PTPRB, GPC6, FGD2, ALDH1L1, CD163, KALRN, TNIK, DENND2A, CTSS, SGCZ, APP, ANK3, ZGRF1, ANKRD36C, SPAG9, ERRFI1, CHST11, C7, ACSM3, TP53INP1, PITPNC1, RARB, ADAMTS13, MT-ND5, MAT1A, SYTL3, CNOT6L, HSPG2, FANCI, KCNT2, NR1H4, ZEB2, NDRG1, RAB31, ABCB11, CP, MECOM, ASL, GULP1, CYP2E1, CD163L1, CACNA2D1, DLGAP1, PARP8, ABR, CCND3, RNF152, PLXDC2, NFASC, KNTC1, FGF13, MTCL1, CYP2A6, CLMN, ALB, ARHGAP15, PTP4A1, HMOX1, CIT, CCDC102B, ST6GAL1, BRCA2, CYP2C8, CYP2A7, HLA-DQA1, RIPOR2, SAMSN1, HGF, RBM25, FBXL7, CYP2B6, CRISPLD2, AFM, ADGRB3, PTPRC, ARHGAP11B, ECT2, PIP4K2A, UPF2, SPC25, OAF, UBE2H, RGL1, LIFR, NUSAP1, ZNF609, TPST1, ABHD3, ADAM28, VTCN1, ITPR2, ATP1B1, NCAPG, CLDN1, SIPA1L3, SEMA6A, CARD11, SAT1, SLC35F3, IPO7, INSR, CYP3A4, FBP1, HSD17B2, CAPN8, MT2A, POR, CD96, NID1, SLC38A1, SIGLEC1, COL4A1, BRIP1, ENPP1, KLRF1, MYRIP, PTGR1, ATAD2, HLA-DPB1, EZR, DOCK2, MUC5B, TF, PRKG1, CD247, DIAPH3, ARHGAP24, SERPINA3, CYP2C9, AGR2, FMN1, C6orf141, TBL1XR1, IGF1R, MELK, CENPE, BICC1, SCML4, MAP3K8, KLF5, CENPK, CD74, DMXL2, DPP10, RGN, BMPR2, FGB, CREB5, AKAP12, KIF18B, SLCO1B1, LAMA2, TXK, GYS2, ASS1, PDE4B, DSCAM, PPFIBP1, FMNL2, MT-ND1, GRK5, SLC1A2, CELF2, MT-CYB, FAT1, SEMA6D, PDGFD, IL1RAPL2, TM4SF1, ANLN, MT-ATP6, HMCN1, FGF14, ITGA2, STAB2, BHMT, FGG, DOCK9, PLOD2, TAT, NRG3, C3, ATRNL1, TOP2A, MAPK1, PTGDR, ADAMTSL1, PCSK5, DOCK10, PLD1, TACC1, SYNJ2, SLC4A4, COL5A1, PKHD1, SLC11A1, ADAMTS9, ACSL4, PDGFRA, RASA2, SEC14L1, SASH1, APBA2, NFATC2, SKAP1, CLEC4M, RAB3IP, MCTP2, MRO, KLRK1, SGK1, PC, PCDH9, RIPOR3, FCN3, GNA14, SULF2, CD44, ZFPM2, SLC12A2, SAA2, PTPRK, AKNA, ORM1, PRKCQ, AGMO, ELOVL5, H4C3, GLT1D1, PTPRD, GPAM, SLC16A10, PRKCH, KIF20B, CTNNA3, FYN, TNFSF14, CYP3A43, DACH1, ADAMTS2, DCLK2, DPYSL3, CPS1, DTL, CSF2RA, PPP1R16B, C6, ITPRIP, COL4A2, EPB41L3, LRRC7, HSPA1B, IGF2BP2, SULT2A1, LYN, CCBE1, TRA2A, HS3ST1, MYO1F, SLC2A3, DMD, PDE4D, SGMS2, C5, CRACD, SLCO1B3, ARL15, GLDC, MT-CO1, TOX, LONP2, APOA2, SYK, CFHR3, MARCHF1, ANXA4, TM4SF4, TLCD4, LEPR, CATSPERB, HDAC9, SCD5, CYRIA, CEP192, ITGA6, EGFL7, EFNB2, EXOC6, ALDH1A2, GBE1, ARID4B, SPP1, HGD, HLA-DRB1, TMEM163, HLF, COBLL1, CTNND2, LGMN, CHKA, GUCY1A2, PTPN22, PDGFC, KIF15, NFATC3, MET, C21orf58, OSBPL9, PFKFB1, CDH6, COL25A1, ETS1, NALF1, RHOJ, CHSY3, SPSB1, ITIH4, NSD2, ITGAX, RELN, YAF2, AOX1, MCTP1, MS4A6A, RCOR1, SERPINE1, MYBL1, MFSD1, WDFY4, TACC3, PECAM1, HECTD4, HAL, RRM2, NOS1AP, POLQ, CYP3A7, PRR16, SAA1, A1CF, CUX2, EFNA5, PPP1R13B, LDLR, FLRT2, SLC20A1, NSUN6, KLRC1, MARCO, HSPA1A, SHANK3, ARHGAP31, ZC3H13, NOSTRIN, FLT3, PLCG2, EPHA3, PDE7A, XDH, RYR2, CLEC2D, MT1E, ADH4, TTN, SLC7A2, KIAA0232, GLCCI1, VCAN, HSPB1, RAB20, ADGRL4, BHMT2, SPPL3, COLEC10, GLIS3, DCN, ITIH3, ERG, LHFPL6, AOAH, BMPER, PRRC2B, TBXAS1, ATXN2, ST6GALNAC3, LAMC2, ARGLU1, NEBL, THSD4, TMC5, ADRA1A, YES1, MACC1, KNL1, KCNMA1, PTH1R, ADAMTS4, STK39, ADAM9, WWC1, XYLT1, TSHZ2, FANCA, PRKCB, NCAPD3, BASP1, MYOM1, MPPED2, NDST3, FCN2, JAML, KRT19, GLUL, RABEP1, DTNA, SMC4, EVA1C, KDM6A

Column: 42003_2025_7961_MOESM4_ESM.csv--TF
Genes (92): AR, SMAD9, ESR1, CHD2, KLF10, PPARG, JUN, HES1, PRDM16, KLF13, ELF1, HLF, NR5A2, THRB, ATF6, RFX2, MITF, SREBF1, KLF9, NFIC, NR4A1, ELF3, CUX2, NR4A2, RFX3, SOX5, SREBF2, RARB, KLF7, RXRA, ERG, JDP2, KLF6, ETV5, CREM, FOS, PBX1, PLAGL1, FOSL1, BACH2, ID2, FLI1, KLF2, MEF2A, JUND, FOXO3, HNF4G, EGR1, ELK3, CREB3L2, PPARA, ETS1, ATF3, EHF, KLF12, NFIL3, KLF5, NR1H4, IKZF1, ELF2, IKZF3, KLF3, SMAD6, TCF12, MAFF, XBP1, NR1I3, JUNB, FOXO1, E2F3, NR2F1, HNF1B, NFIB, ONECUT1, MEF2C, CEBPG, HNF4A, RORA, TAL1, PBX3, NR3C1, CREB3L3, SPI1, ETS2, GRHL2, ACAA1, NFE2L2, BACH1, SP140, BHLHE40, STAT3, FOSB

Column: 42003_2025_7961_MOESM5_ESM.csv--Gene
Genes (795): TFAP2D, SOX9, NEUROG2, STAT6, RFX7, REST, VTN, GSC, CREB5, NR2F2, BARX1, NR3C2, NANOG, RBPJ, KLF3, HOXD13, ZNF354C, NR2F6, SOX18, TBXT, IRX5, HIF1A, HMG20B, DUXA, MLXIPL, FOXC1, HNF4A, YY2, PHOX2B, TBPL2, CUX2, MAFF, ID1, PBX4, KLF9, ZNF423, MGA, SRF, EGR3, E2F3, CEBPA, FOXF2, HIVEP1, SPIB, GRHL1, RUNX2, STAT4, IRF9, TFAP2E, MSX1, FOXP1, MSC, TBX4, ZIC5, ETV6, FLI1, FOXN2, DMBX1, TGIF1, NFYB, ATF6B, LHX5, NR1I3, LEF1, SMARCC2, TBX2, HOXD3, DUX1, E2F6, ESX1, ARNT2, CENPB, ZBTB6, RUNX1, TFCP2L1, DLX1, HOXA3, HESX1, TCF15, FOXJ3, HOXD10, HOXD8, BMAL2, BHLHE40, PTF1A, MIXL1, ZFHX2, ONECUT2, IRF2, MEIS2, ZNF350, THRB, SNAI1, CUX1, HDX, LHX3, GATA4, ZSCAN10, MNT, KLF1, ZKSCAN4, PAX3, PKNOX2, ZBTB4, NRF1, DPRX, TBX5, ZIC3, POU5F1B, SP8, FOXA2, NFIA, ELK3, PLAGL1, HOXC13, SOX17, HOXA9, ZFP42, VDR, ZNF232, POU6F2, ID4, FOXJ1, ARX, INSM1, TCF7, TWIST1, VSX1, FOXD4L3, HOMEZ, MEIS3, MECP2, HOXD12, TCF3, TEAD4, TBX21, ZBTB14, THRA, HSFY2, CREB3L2, FOXH1, FOXB2, HSF2, FOXB1, NOBOX, FOXI2, ZNF75A, YBX1, MAF, ZSCAN4, MNX1, ETV3, HMX2, HES1, CREB3L3, TLX3, ZNF713, ZBTB47, IRX6, NR3C1, SOX8, STAT1, PPARA, RORA, TBX3, HIVEP2, HLX, ZFX, KLF7, HIVEP3, HOXA7, STAT5A, NR2C2, BPTF, CREB3L1, ZHX1, BATF3, HOXD1, FOXI1, CDX1, ZNF691, CIC, PRDM1, RFX5, SP1, RARB, OLIG2, NR4A2, ELK4, POU4F1, ZKSCAN3, CEBPG, HIC2, NR1D1, SOX15, SOX10, ISL1, FOXD4L4, DUX4, HOXB3, MYBL2, SIX6, HOXD4, RORB, EHF, SOX2, CDC5L, SCRT1, RARG, HMBOX1, CTCFL, CLOCK, SOX5, OTP, MEF2C, HOXA13, WT1, FOXE1, ZIC4, ALX1, BHLHE22, SMAD3, USF2, OLIG3, HMX3, SPI1, BATF, ARID5A, SIX5, TFE3, TCF23, EPAS1, CEBPB, KMT2A, PBX3, ZSCAN16, JUND, DMRT3, FOXP2, ZKSCAN1, RAX, FOXG1, HMGA1, TFAP2C, DUX3, ERF, ZBTB7A, NPAS1, HSF1, UBP1, SP5, TET1, THAP1, TAL1, ATF1, NEUROD4, SIM1, NFIL3, CBFB, TCF7L1, YY1, HEY2, HEY1, SPDEF, HOXB6, FOXJ2, NPAS3, ISL2, NFYA, SP6, HOXA5, PAX7, RREB1, CEBPD, PROP1, TP73, DBP, FEZF1, RUNX3, GMEB2, NR4A3, ZIC1, TP63, RFX1, NEUROD6, CTCF, FOXO4, LHX2, ATOH1, AHR, BHLHE23, NPAS4, GATA2, FEZF2, NEUROD2, PAX2, HNF1A, NR1I2, HEYL, SCRT2, HSFY1, POU2F2, PPARG, ESRRG, FOXD3, DMRT2, E2F2, TCF12, ZNF263, ALX3, NEUROG1, CDX4, FOXL1, HES2, DLX3, TFDP3, MYC, BACH2, ETV1, KLF14, SMAD2, DMRTC2, NRL, THAP12, FERD3L, FOXP3, POU3F2, NFIB, ENO1, E2F5, KLF2, ATF3, SOX12, MEF2A, YBX3, RELA, SCX, ZBTB7C, SOX7, ETV2, PBX2, NR2E1, ZNF652, MITF, XBP1, LYL1, ONECUT1, SOX13, SOHLH2, ZNF282, HOXA1, RAX2, TBP, PRRX2, IRX3, FOXO6, ELF1, ARID5B, MYCL, VSX2, BCL11B, ELF3, MAFB, STAT2, UNCX, LBX1, SPZ1, EOMES, ZNF35, ETS2, TBX22, ATOH7, USF1, HOXB8, ZBTB33, ZIC2, ATF5, CXXC1, AHRR, IKZF4, GCM2, FOSL1, MESP2, LCOR, SOX14, PRRX1, ATF6, FOXF1, RORC, HOXC8, ZFHX3, TLX1, NFE2, NHLH2, LHX6, POU2F3, HOXA6, BACH1, ZFY, SIX4, PKNOX1, ZNF589, NPAS2, JUN, HOXC11, NFE2L3, HOXC5, MYCN, RXRA, EN1, ID3, CEBPZ, BMAL1, TCF4, IRX4, HES4, BHLHE41, KLF6, FOXD4L6, DLX6, ZNF143, ZNF202, SOX30, SMAD1, ZNF32, NOTO, MEOX1, HAND2, GFI1B, CRX, FUBP1, TFAP2A, SP7, IRX2, NR2C1, FOXD4L5, GATA3, MESP1, FOXO1, POU4F2, TGIF2LX, MEOX2, MEIS1, SP3, GLI2, BCL6B, ETV5, SIX3, PAX9, TBX18, NFATC3, GATA6, HOXD11, ZNF410, AP5Z1, DDIT3, IRF4, ETS1, SRY, SP2, MAX, IRX1, GMEB1, PAX6, EN2, KLF8, KLF4, MZF1, PRDM16, ZBTB1, NR6A1, MAFK, ETV4, ISX, E2F4, POU5F1, FOXP4, BCL6, NFIX, CREB3, MAFG, LHX9, BRCA1, GLIS3, SOX1, ZNF784, GATA1, HIC1, SPIC, HBP1, GLIS1, PAX8, MEF2D, KLF12, NFKB1, HOXB7, RHOXF1, PATZ1, ARID3B, FOXQ1, GBX1, TFEC, CREM, RXRG, TBR1, OTX1, HOXC12, TBX19, ATF4, IRF8, GFI1, IRF5, BARHL2, TEAD3, HLTF, HOXC10, MAFA, NFE2L1, HOXC6, NHLH1, ZNF274, ERG, ONECUT3, GLI1, SOX3, ZNF740, POU3F4, TFDP1, EVX1, HES7, ARID2, NFATC1, PITX3, NR4A1, HHEX, ESR2, NEUROG3, SMAD4, FIGLA, EMX1, NEUROD1, SREBF2, AR, ID2, ZBTB12, ELF2, HOXA11, POU3F3, ZNF683, SOX6, FOXA1, MYF6, FOXK2, POU6F1, ETV7, ASCL1, PROX1, FOXL2, ALX4, CEBPE, DLX2, KDM2B, TAL2, TFAP4, ZBTB49, FOXK1, ARID3C, GLI3, TERF2, NAIF1, MLXIP, BARX2, HSF4, GSX1, AIRE, CREB3L4, TGIF2, DNMT1, FOXA3, STAT3, IKZF1, MYRF, MYB, NR0B1, DBX2, MYPOP, GSC2, TBX15, EGR1, EGR2, GABPA, NFIC, ZBTB18, NANOGP8, ZNF76, GLIS2, SHOX2, NR2E3, LBX2, MTF1, EMX2, KLF13, TEAD1, E2F8, DMRTA2, GATA5, NKX1-2, NR2F1, ATF7, IRF6, MAZ, ASCL2, NFATC4, ESR1, TP53, PHOX2A, MYOG, ZNF333, SREBF1, TEF, HNF4G, DRGX, EVX2, DLX5, SNAI3, HOXB9, KLF11, PLAG1, GBX2, HOXB2, KLF15, LIN54, KLF16, E2F7, REL, MSX2, ZNF219, NR1H4, ARID3A, PDX1, OLIG1, NFYC, NR1H2, FOXE3, BSX, TFCP2, ZBTB7B, NR5A1, SMAD9, VENTX, KLF5, FEV, JUNB, PAX4, CPEB1, FOXD4L1, DLX4, PGR, OTX2, HOXB5, MLX, ZNF148, TCFL5, HMGA2, YBX2, PURA, POU3F1, GSX2, E4F1, FOXC2, NR1D2, NFE2L2, HNF1B, OVOL1, NFAT5, SIX2, ATOH8, HOXA4, VAX1, RELB, RARA, TFEB, HOXD9, TBX20, IRF3, ZBED1, SNAI2, NR1H3, HLF, LHX1, LHX4, GCM1, ELK1, EP300, NFKB2, ELF5, BARHL1, MEF2B, ZNF75D, ZNF524, PPARD, MYOD1, FOXS1, SIX1, LMX1A, TFDP2, RFX2, TGIF2LY, VAX2, PAX1, LMX1B, ARNT, MECOM, TBX1, SP4, FOXD4, ATF2, ESRRB, ZBTB3, OSR2, IRF1, LHX8, OSR1, HINFP, ZEB1, BBX, ELF4, IRF7, FOXO3, ESRRA, DMRT1, HOXA2, FOSL2, RFX4, MYF5, HOXB4, HMX1, SOX21, JDP2, PRDM4, SOX11, RXRB, NFATC2, PAX5, RFX8, ZBTB42, PBX1, SP9, E2F1, KLF10, POU4F3, HES5, HAND1, HOXC9, NR5A2, SOX4, ZSCAN26, FOS, SMAD5, POU2F1, EBF1, TWIST2, POU1F1, PITX2, TCF21, ZNF384, SIM2, HOXB13, TBX10, PITX1, TCF7L2, TFAP2B, FOXM1, BHLHA15, STAT5B, SHOX, SMARCC1, RFX6, TOPORS, FOXD1, EGR4, ZNF281, CREB1, CDX2, FOSB, MBD2, FOXN3, BCL11A, MXI1, TLX2, MYBL1, FOXD2, LMO2, HOXB1, RFX3
